Gene lists read by software from the paper's tables and supplementary files (Rummagene). Names were converted to human gene symbols, whatever the organism studied; row order is not kept.

Genes (5): ATR CTSG GUCY2C KITLG SERPINB3
Column: 41380_2025_3195_MOESM1_ESM.docx-5-ROI

Paper: PMC12815684
